Paper: PMC12673559
Source: Rummagene, which extracts columns of genes from supplementary tables. Genes are given as human symbols even where the study used another organism, and not in the table's order.

Column: jitc-13-12-s001.pdf-16-Unnamed_3
Genes (6): CCL20 CSF3 CXCL1 DCN EREG INHBA

Column: jitc-13-12-s001.pdf-20-Unnamed_11
Genes (28): ARID5A CCDC69 CCDC91 CD44 CD7 EBI3 EEF1A1 EEF1A2 EGR1 HNF1B HNRNPA1L3 IL1RN KCNN4 LST1 MGLL NOB1 NT5E NUCB2 PHLDA1 POLR1D RBPJ RPL24 RPL5 SIRAL2 SLC25A44 SLCO3A1 TNFSF10 ZNF267
